Source: Rummagene, which extracts columns of genes from supplementary tables. Genes are given as human symbols even where the study used another organism, and not in the table's order.

Genes (29): TNFRSF1A, CTLA4, UBA1, NLRP3, FOXP3, CFI, STAT3, SMARCAL1, TLR7, TNFAIP3, DNASE1L3, C3, CFB, MVK, MEFV, NFKB1, CD46, RELA, STING1, SOCS1, CFH, RIGI, COPA, PRKCD, ADA2, TREX1, RNASEH2B, DNASE2, IFIH1
Column: gfae117.nxml-Table_1-Genetic_defect

Paper: PMC11522874
